Source: Rummagene, which extracts columns of genes from supplementary tables. Genes are given as human symbols even where the study used another organism, and not in the table's order.

Genes (102): ABCE1 ACADM ACSL3 ACSL4 AGPS ARHGAP11A ARL5B ATAD1 ATP2B1 AZI2 BCLAF1 BIRC2 BLOC1S6 BMI1 BNIP2 BROX BZW1 CAND1 CCDC47 CD164 CEP57 CFAP97 CHUK CLPX CPD CYSLTR1 DCUN1D1 DDX1 DEPDC1 DLD ECHDC1 EFR3A FAM111B FAR1 GEN1 GOLT1B GPBP1 HAT1 HSPA13 IBTK IFNAR1 IREB2 KIF5B LMBRD2 LRPPRC LTV1 MAPK6 MDM2 MINPP1 MRPL42 MTM1 NADK2 NAE1 NBN NEK7 OSBPL8 OXCT1 PAPOLA PDCD4 PJA2 PPAT PPP4R3B PSMA3 PUM2 RAB18 RASA1 RB1CC1 RBBP8 RIOK2 RO60 SACM1L SC5D SCAMP1 SENP6 SERBP1 SHOC2 SLC30A9 SLC35F5 SPPL2A STAG2 STRBP STT3B SUPT16H SUZ12 THUMPD1 TM9SF3 TMEM267 TMX1 TMX3 TOP2B TRIP12 UFL1 USO1 USP1 USP16 YME1L1 YTHDC1 ZMPSTE24 ZNF146 ZNF267 ZNF780B ZZZ3
Column: oncotarget-04-1230-s001.xls-Common_Supl_TABLE_1-SUPPLEMENTARY_TABLE-S1_DIFFERENTIALLY_EXPRESSED_GENES_COMMON_TO_BOTH_CELL_LINES_CD138_Vs_CD138-_Fc_2_0
Caption: direction in CD138+ cells compared to CD138− cells common to both the cell lines (**Supplementary Table S1**)

Genes (48): BMI1 BMP2 BMP3 BMP4 CBX8 CCND2 CDKN2C CNTFR DKK2 DLL1 DLL3 EED EZH2 FOXC1 GMNN H2AX HES1 IGFBP1 IL6R KCNA1 KDR KLF4 LHX1 LIF MLN MT1G NEUROD1 NEUROG1 NMUR2 NPTX1 NXPH2 PAX4 POU4F2 RYBP SALL1 SATB1 SERPINB2 SUCO SUZ12 TAL1 TCF7 THPO TP53I11 TRIM10 TRPM3 UCP1 VSNL1 WT1
Column: oncotarget-04-1230-s001.xls-PRC_Spl_TABLE_2-Unnamed_0
Caption: direction in CD138+ cells compared to CD138− cells common to both the cell lines (**Supplementary Table S1**)

Paper: PMC3787153
